Gene lists read by software from the paper's tables and supplementary files (Rummagene). Names were converted to human gene symbols, whatever the organism studied; row order is not kept.

Genes (6): ACE2, AGTR1, IL10, MAS1, IL6, ACE
Column: v1.xml-Table_3-mRNA

Paper: PMC3755594
